Paper: PMC8129129
Gene lists read by software from the paper's tables and supplementary files (Rummagene). Names were converted to human gene symbols, whatever the organism studied; row order is not kept.

Column: 41598_2021_90001_MOESM2_ESM.xlsx-Sheet1-Identification_of_targets_of_JS-K_against_HBV-positive_human_hepatocellular_carcinoma_HepG2_2_15_cells_with_iTRAQ_proteomics__x000b
Caption: gene-specific primers. The primer sequences of the tested genes are shown in Supplementary Table **S1**  Supplementary Information 2
Genes (12): GAPDH, SERPINE1, SMTN, RBP4, TMSB10, SIRT5, TAGLN, TRIM14, CHKA, KRT19, ANXA3, IGFBP1

Column: 41598_2021_90001_MOESM3_ESM.xlsx-Sheet1-Unnamed_2
Caption: downregulated were extracted. The list of these 182 proteins was provided as Supplementary Table **S2**  Supplementary Information 3
Genes (145): PARP2, MYDGF, HSPA1B, ERCC4, ANXA3, GCLM, SLC27A2, PREPL, TBC1D24, TBC1D4, TNFAIP8, DGKK, PTPRK, HRNR, USP13, CHKA, APOBEC3D, MARCKS, ZYX, NCS1, GNA13, PEG10, BAIAP2L1, RPS4Y1, CLUH, NARF, VN1R5, SLC35F6, ITGA2, DST, MFAP1, TAGLN, SERPINA1, TUBB, MNAT1, GSDMD, LRP1, RETREG2, MANEA, RPL37A, TF, SPOUT1, HGS, TMEM38B, EHD4, DDX10, RDH14, S100A11, TUBB4B, LRRC3, ABTB3, MRPL51, GLUL, TUBA4A, ADAM10, ERCC2, TM9SF2, GJD3, CD320, ARHGEF10L, GMPPA, BRIX1, SMAP2, RMDN1, PPP4R4, GNB1L, SEC14L2, APOB, BAZ1B, TRIM14, SLC4A7, FLNB, RPL7L1, LEMD2, SH3GLB1, TUBA1C, KRT19, SERPINE1, TAGLN2, UBE3C, KLHL14, IGF1R, PDLIM5, AFF4, FASTKD1, WNK1, RNASEH2C, TFIP11, SLX9, ALDH9A1, IGFBP1, UTP23, VAMP8, C5, FASTKD2, ITIH2, ABCA13, PTTG1IP, GIGYF2, SFN, KRT77, CLTB, DPH5, GPATCH3, ATG3, MAP1B, IQSEC1, RRAS, NDUFA2, SIRT5, TOM1L1, BMS1, GOLIM4, SMTN, SH3GLB2, IL6ST, EVA1A, SLC25A26, ABCB11, ARAF, DPH2, AGPAT3, TUBA1B, ITGB1, TMSB10, BPNT2, FUNDC2, RBP4, MTF1, DAD1, PRSS2, LGALS1, SNAP29, ARL5A, MKRN2, EPHA2, NFKBIE, VASN, CLNS1A, KRT23, TGFBI, MT1G, FBXO7, SH3BGRL3, SLC39A14
